Paper: PMC10932237
Source: Rummagene, which extracts columns of genes from supplementary tables. Genes are given as human symbols even where the study used another organism, and not in the table's order.

Column: ijms-25-02647.nxml-Table_2-Gene
Genes (34): BSX CD40LG COMT DNAJC27 EGF ESR1 ESR2 F13A1 FGFR1 FSHB FSHR FTO GC GHRH GPRC5B IGF2R IGSF11 INHBA INSR KDM3B KISS1 LHCGR LIN28B MAP2K5 NKX2-1 PLCL1 POMC RXRG SKOR2 STK33 TNNI3K UGT2B4 VDR ZNF483
